Paper: PMC5505000
Gene lists read by software from the paper's tables and supplementary files (Rummagene). Names were converted to human gene symbols, whatever the organism studied; row order is not kept.

Column: ijo-51-02-0445.nxml--mRNA_name
Caption: of both lncRNAs and coding transcripts including 48 coding transcripts and 77 non-coding transcripts (**Table VI**)  HOX cluster profiling (part)HOXC11HOXA2HOXB9HOXB4HOXD10HOXA7HOXD9PRACHOXB7HOXD11HOXA6HOXC13HOXB6HOXC6HOXA11HOXA3
Genes (10): ABCB1, ABCC1, ABCG2, CA9, DNMT1, GAPDH, HIF1A, MGMT, TP53, VEGFA

Column: ijo-51-02-0445.nxml--Gene_symbol
Genes (16): HOXA11, HOXA2, HOXA3, HOXA6, HOXA7, HOXB4, HOXB6, HOXB7, HOXB9, HOXC11, HOXC13, HOXC6, HOXD10, HOXD11, HOXD9, PRAC1

Column: ijo-51-02-0445.nxml--Nearby_gene
Genes (23): ARHGAP28, BET1, C3AR1, CD276, CLHC1, CPT1A, DKK1, GZF1, MRGPRF, NXT1, PRKG1, RTN4, TFPI2, TRIM28, ZNF274, ZNF324, ZNF544, ZNF679, ZNF680, ZNF727, ZNF735, ZNF736, ZNF8
